Paper: PMC11906589
Source: Rummagene, which extracts columns of genes from supplementary tables. Genes are given as human symbols even where the study used another organism, and not in the table's order.

Column: 42003_2025_7822_MOESM2_ESM.xlsx-Most_Responsive_Genes-Gene_Name-
Genes (328): TMEM40 CA9 DMBX1 ADAMTS7 CDCA3 SPRR1B NEIL3 SHANK1 PLIN4 SAA1 FOXM1 TREH MYMX MYO3B ANXA6 NAT16 RASGRP2 SAA2 AGR3 HHAT PLK4 NPL IGDCC4 RDH12 SERPINE1 PARPBP GPX1 FAM13C GRIN2C SESN1 CIP2A KIAA1755 CHST6 GAS2L3 GREB1 MAMDC2 UBE2C HS3ST6 TRIM22 EFNA2 PEX5L SUGCT DRAXIN DQX1 KPRP GDF5 OR1L8 CCDC85A ARHGAP11A CENPA SGO2 REEP1 HMGB2 ACBD7 SHC4 SPMIP6 PGF CFAP74 SPAG5 PXT1 GATA4 CDKN3 TSPEAR ZNF219 UNC13A GABBR2 KCNN3 STEAP3 TOP2A SORCS2 RRAD CDKL2 PRODH TICRR HMCN2 NUPR1 PLEKHH2 ARHGAP33 CDCA8 APOBEC3B KLRC3 TEX48 CELA3B MYBPC3 ICAM4 LCE3D CST4 NEK2 LY6D BIRC5 SPMIP8 GPC1 TLCD3B C5AR1 FGD2 PIDD1 GPR87 MYL2 TGM5 KLF12 ZNF561 RUNDC3B LGALS9C MTFR2 RUMY2 ALDH4A1 LCE1E CDT1 TTLL6 RUMY3 ELAPOR1 SLC52A1 RNASE7 CIT MKI67 HPX MDH1B PRR11 FAXDC2 RRM2B S100Z KLRC2 RDM1 MND1 PAPPA RRM2 MYB MELK KIF11 XG TMEM238L KIF2C PPBP NID1 ANLN SPATA18 CYRIA E2F7 NDC80 CENPF GTSE1 IGFL2 CYP3A4 MMP1 KIF18B LYNX1-SLURP2 CCNB1 SPRR2D TPSG1 OR10H1 CCNA2 LCE3E KNL1 MPIG6B ARHGEF40 CDK1 RUMY4 RBMS1 C18orf54 LCE1C TRIM3 P2RX7 CENPI NUF2 CHD5 ASPA HES2 BTNL3 TG SLC28A1 PCLAF ADRB2 PRTN3 ALDH1A3 RUMY1 PCSK1N DIAPH3 BUB1 C3 SMIM24 RAD51AP1 KIF14 BUB1B PRC1 WDR62 RHBDL1 MRAS DAO PLK3 PIMREG HASPIN DLGAP5 ZMAT3 FBN1 SGO1 PIF1 TNFRSF10C NMU F8 NDRG2 NCAPH SHCBP1 CDKN1A DSCC1 ZNF423 CEL PRDM1 ASTN2 KIF15 CYP3A7 CYGB SPC24 KIF20A USP2 CDCA2 MN1 CST5 CABYR TSPAN10 EPHA8 LRATD1 AURKB KIFC1 ABCA12 MUC2 KANK3 TP53I3 ACHE ALOX5 KLHL30 SLFN11 SPC25 LGI3 DNAI3 ABCC2 TTK HRNR ACP3 AMOTL1 DEPDC1 CDC25C ASF1B FOXJ1 HMMR LGALS9B IQGAP3 TPX2 YBX2 CA8 KIF4B NUSAP1 KIF23 SERTAD4 NECTIN4 MS4A8 CDCA5 FBXO43 GSTA1 NEB TNFSF15 PALM3 TMEM45A KRT6B MNS1 RACGAP1 MAD2L1 PLK1 TINAG ESPL1 AURKA R3HDML UPK1A PBK KIF4A CYP4F2 ANKK1 GDF15 CKAP2L CDC20 SPP1 RPTN LHFPL7 APOBEC3C ALDH7A1 CATSPERQ BTBD19 LCE1B PSTPIP2 SKA1 GLP2R FGF1 MICALL1 TROAP SLAMF7 FETUB DAPK2 COL20A1 CAVIN2 NLRP1 GGH C22orf23 MDM2 CCNB2 LCN15 TIGAR PTCHD4 GADD45A TP53INP1 SERPINF1 LAMC3 STIL TUBA4B CEP55 RHCG CDKN2C HJURP FDXR LRP4 FAM25G CENPE DRAM1 ACER2 FAS PSG6 POLQ ARHGAP30 NCAPG ASPM

Column: 42003_2025_7822_MOESM5_ESM.xlsx-Sheet1-Gene_HG19
Genes (31): B2M ACVR2A RUNX1 MBD6 RBM10 GNAS ATM AXIN2 CYP2A6 TBP SOX9 BCL9 BRAF CYB561A3 APC FBXW7 SIN3A DUSP16 FUS ZFP36L2 TP53 RNF43 ARID1B PIK3CA TGIF1 KRAS PTEN TCF7L2 ASXL1 SREK1IP1 TGFBR2

Column: 42003_2025_7822_MOESM6_ESM.xlsx-Library_1_gRNAs-Gene_Name
Genes (37): BRF1 BAALC TCF21 GDNF PAK6 TET3 STK17B MDM2 PPP1R13L PPP3CB XPO5 LGR6 SGK1 PIK3R4 SS18L1 GNAQ CDK5RAP3 RDH14 PPM1D PTPN6 SMAD3 EYA4 FKBP9 TP73 GDF7 TOP2B BMP5 HSP90AB1 PIK3CB KIF5B HSPA5 CCNJL SOX2 STAMBP GATA6 PTPRB VCP

Column: 42003_2025_7822_MOESM6_ESM.xlsx-Library_2_gRNAs-Gene_Name
Genes (13): TP53 SGK1 BMP5 CDKN1C PPM1D PIM1 MDM2 SETD5 TP53BP1 CCNJL PIK3CB TOP2B SMAD3

Column: 42003_2025_7822_MOESM6_ESM.xlsx-Data_for_Fig_4e-Unnamed_0; 42003_2025_7822_MOESM6_ESM.xlsx-Dsta_for_Fig_4f-Unnamed_0
Genes (5): WRN MUS81 PORCN PPP6C EME1
